Paper: PMC7597628
Gene lists read by software from the paper's tables and supplementary files (Rummagene). Names were converted to human gene symbols, whatever the organism studied; row order is not kept.

Column: peerj-08-10141-s003.docx-0-Transcription_Factor
Caption: target genes show a significant overlap with the DEGs were identified using TFactS Database. **Table S2**  The predicted transcription factors activated or inhibited in PDAC based on the lists of up-regulated and down-regulated genes resulted from the meta-analysis.Light colored rows: activated TFs, dark colored row: inhibited TF  Click here for additional data file
Genes (5): CTNNB1, SMAD3, TCF7, JUN, SMAD7

Column: peerj-08-10141-s004.doc-0-Unnamed_0
Caption: list identified by Km-Plotter and the results of the validation analysis are shown in **Table S3**  The results of the Kaplan-Meier survival analysis of the identified DEGs in five external datasets.NS: nonsignificant, p≥ 0.05; N/A: not available, p: p value, HR: Hazard ratio. Underlined HR values indicate an association with good outcome  Click here for additional data file
Genes (61): SERPINB5, GPRC5A, KRT19, LAMA3, TRIM59, DLGAP5, DCBLD2, MKI67, COL17A1, LAMB3, ITGA2, EFNB2, EPYC, DDX60, ARHGAP42, ECT2, TGM2, SACK1D, S100P, KRT7, IGF2BP3, MET, EPSTI1, BMAL2, KCNN4, CXCL5, ITGA3, TPX2, ANXA2, IL1RN, OAS1, ANO1, ADAM9, ANKRD22, TMPRSS4, IL1RAP, DHRS9, LAMC2, SLC2A1, AHNAK2, MGLL, GPR87, LIPH, FRMD6, PKM, FGD6, MPZL2, DTNA, ITGB6, SFTA2, INPP4B, DKK1, ANLN, AREG, CDK1, ANTXR2, SEMA3C, CENPF, SAMD9, TOP2A, S100A16

Column: peerj-08-10141-s002.docx-0-
Caption: (157 protein-coding genes) repressed genes in PDAC compared to the matched adjacent non-tumor samples (**Table S1**)  The identified up- and down-regulated genes in PDAC.NS: p≥ 0.05, N/A; not available  Click here for additional data file
Genes (326): ESM1, MMP7, MUC16, HEPH, MSR1, LOXL2, S100A11, PXDN, GLT8D2, DDX60, AHR, ADAM12, TRIM59, GPRC5A, PDPN, ANO1, DHRS9, DCBLD2, AGR2, SDR16C5, EDIL3, PTPRR, VSIG1, PLA2R1, LCN2, UGT1A1, TSPAN8, LOX, CP, KRT17, AEBP1, ALOX5AP, KRT6A, ITGB6, EFNB2, INHBA, TGFBI, CTHRC1, FXYD5, SPP1, CDH11, MOXD1, RARRES1, S100A6, STYK1, KRT6B, LUM, ACSL5, MMP2, EPHA4, GCNT3, CTSB, PADI1, COL6A3, OSBPL3, GPX2, MFAP5, CTSK, XDH, MUC4, PMEPA1, ETV1, TCN1, COL11A1, SPON1, ITGA3, SFRP2, GREM1, CXCL8, JUP, COXFA4L3, BGN, PALLD, PLAUR, FBXO32, COMP, GALNT5, RUNX2, THBS2, ANXA1, NCF2, CCNB1, GPR87, MMP11, MMP14, CFH, NT5E, ANXA8, FBN1, COL5A2, OLR1, MUC13, CRIP1, PRRX1, KCNN4, PLPP4, ANLN, CORIN, COL1A1, TPM2, SGIP1, SQLE, SPOCK1, CEACAM1, COL4A1, FNDC1, HMCN1, OLFML2B, SLC16A4, EGLN3, PKM, BMAL2, LAMA4, ITGA2, MATN3, TMSB10, FHL2, IL1R2, LAMB3, BST2, PLA2G7, RSAD2, THY1, EPYC, CENPK, SLC44A4, S100A4, SULF2, COL8A1, ANOS1, CXCR4, FCGR3A, MICAL2, MTMR11, CXCL5, APOL1, CLDN18, NMU, CST1, CCL20, TMPRSS4, FCGR2A, MAP4K4, FERMT1, AHNAK2, KRT23, S100A14, NUAK1, COL17A1, INPP4B, EFNA5, ASPM, OLFM4, PLAU, KRT19, GPNMB, ADAM28, SERPINH1, LAMA3, CCL18, SLC2A1, MMP1, PCDH7, IFI44, MMP9, CEACAM6, TNC, MKI67, SLPI, ARL4C, MYOF, SPARC, TPX2, ANXA2, IGFBP3, CXCL10, MRC1, CENPF, PLXNC1, FXYD3, CEP170, COL10A1, TMC5, JPT1, TRIM29, BICD1, COL12A1, IGF2BP3, ADGRF1, NTM, IFI16, ANTXR1, ANXA10, IRAK3, SRPX2, HOXB3, XAF1, MPZL2, ENTPD1, IGFBP5, CRP, TFF1, FOXQ1, LRRN1, DGKH, MIA, F5, IFI44L, LY75-CD302, MMP12, RGS1, SYTL2, CAPG, NOX4, AREG, INSL5, SFRP4, MXRA5, PLEK2, MLPH, HOPX, KCNK1, SLC6A14, ERO1A, HK2, SFN, DACT1, ADAMTS12, LYZ, LEF1, MALL, MBOAT2, GBP1, PLAT, CEACAM5, RHBDL2, OSBPL10, CST2, LTBP1, NPR3, S100P, SERPINB5, ITGB4, SERPINA1, ECT2, ADAM9, ADAMTS2, TSPAN1, CALD1, ASPN, SGPP2, TIMP1, GPX8, FAP, PRDM1, EDNRA, IFI27, NQO1, PI3, COL5A1, CDH3, NNMT, OAS2, CD109, LGALS1, CD55, MAST2, MGLL, LAMP5, SLC22A3, SLC6A6, LPCAT2, SLCO1B3, CCN4, COL1A2, SEMA3C, VCAN, GJB2, TNFAIP6, COL4A2, MUCL3, LAPTM5, SCEL, KIF26B, ENO2, TRIM31, ACTA2, S100A16, IGFL2, CDK1, LMO7, SERPINB2, TOP2A, CTSE, MET, DUOX2, DLGAP5, SULF1, RAB31, MELK, TMEM45B, MUC17, KYNU, SKAP2, MSLN, KRT7, GABRP, PLAC8, PDGFRB, CYP1B1, GNB4, OAS1, NRP2, DPYSL3, FER1L6, FN1, DKK1, SERPINB3, ITGBL1, BCAS1, PLXDC2, PFKP, COL3A1, ANKRD22, SHISA2, POSTN

Column: peerj-08-10141-s002.docx-1-Unnamed_0
Genes (157): ANKRD62, FGL1, TRHDE, MT1G, SYBU, CFTR, UGT2A3, RNF186, MT1F, GLS2, MT1M, FABP4, GSTA1, GPHA2, SLC4A4, AZGP1, GRPR, PDK4, PRLR, GATA4, SERPINI2, SLC17A4, MT1H, LGALS2, ANPEP, RAB26, EPHX2, CBS, GAMT, PRSS1, KCNJ16, KLB, OR8D4, CTH, CCDC110, AMY2A, PDIA2, CELA2B, P2RX1, BTG2, TTN, PM20D1, CHRM3, COCH, GSTA2, MAT1A, IAPP, REG1A, NUCB2, BEX1, C2CD4B, BRSK2, BACE1, CELA3B, GATM, PBLD, DPP10, GIPC2, MCOLN3, CPA1, NIBAN1, KIF1A, ERO1B, F11, RBPJL, PDZK1, PNLIPRP2, DNASE1, NR5A2, PAK3, PDCD4, PABPC4, SLC3A1, GAS2, SLC1A2, ALKAL2, TMED6, CTRL, EGF, SLC16A10, SLC39A8, AOX1, GNMT, BNIP3, PLA2G1B, PSAT1, ACAT1, TMEM97, CEL, ACSM3, DPEP1, AQP12B, KLK1, TPST2, SPX, DCDC2, CTRB2, SCGN, ABAT, TMEM52, GRB14, EPB41L4B, HOMER2, ECI2, ALB, PRSS3, ERP27, ADH1B, SEC11C, EPHX1, ARSL, IGFBP2, REG1B, CPA2, TENT5C, SLC7A2, SLC43A1, FKBP11, NRCAM, PROX1, CTRC, IL22RA1, SYCN, GP2, CCDC69, CLPS, SLC16A12, CPB1, CELA3A, CELA2A, SLC39A5, LIFR, ACADL, F8, SLC30A2, GUCA1C, PAIP2B, CUZD1, FAM3B, C5, TCEA3, SEL1L, GPT2, CTNND2, CXCL12, LMO3, IMPA2, DTNA, RGN, NRG4, PNLIPRP1, C6, ELAPOR1, SIDT2, PNLIP, AQP8, CYB5A
